Paper: PMC4180073
Source: Rummagene, which extracts columns of genes from supplementary tables. Genes are given as human symbols even where the study used another organism, and not in the table's order.

Column: pone.0106076.s012.xlsx-Table_1-Unnamed_8
Caption: to be upregulated in tumor, and 4 CARs contained probes with inconsistent expression changes (**Table S5**)  Chromatin-associated lncRNAs differentially expressed between normal versus tumor. Summary of chromatin-associated lncRNAs [27] significantly differentially expressed between normal and tumor patient samples (). Column headings indicate if chromatin-associated lncRNA (CAR) is bona fide non-coding (Bona fide non-coding, for detailed description of filter refer to Methods S1), position of CAR in human genome version hg19 (CAR - Genomic locus), genes the CAR overlaps with (CAR - overlaps gene, in detail Gene name;gene type;reading strand), position of probe in human genome version hg19 which overlap CAR in either reading direction (Probe - Genomic locus), custom array probe ID (Probe - ID), fold change in log2 scale (Probe - logFC), and genes the custom array probes overlap with (Probe - overlaps gene). A fold change of indicates , and a fold change of denotes . Since reading strand of CARs is unknown we report all probes overlapping with a CAR no matter of reading direction. Abbreviations used for gene and transcript types are as follows: AS (antisense), NC (lincRNA, miRNA, snRNA, snoRNA, scRNA, non coding, miscRNA), NMD (nonsense mediated decay), PC (protein coding), PG (pseudogene), PT (processed transcript), RI (retained intron), SI (sense intronic), and SO (sense overlapping).(XLSX)  Click here for additional data file
Genes (23): FOSB, FUS, THBS1, KIRREL1, ELL2, HNRNPH1, FOS, RUNX1, DDX17, DDX39B, SFPQ, MYLK, SRSF11, RBM39, CIRBP, SRSF5, LENG8, NBPF1, ADAM12, RND3, SEPTIN11, TPM1, OGT
